Paper: PMC9263183
Source: Rummagene, which extracts columns of genes from supplementary tables. Genes are given as human symbols even where the study used another organism, and not in the table's order.

Column: Data_Sheet_2.xlsx-S_Table_2-Unnamed_1; Data_Sheet_2.xlsx-S_Table_2-Unnamed_3
Caption: 2 and 20 studies on whether the association with AD was substantive (refer to **Supplementary Table 1**)  Click here for additional data file
Genes (470): GRIA1, PTK2B, PRELID2, CDK5, SRMS, ZNF646, PPOX, TECRL, USP6NL, SCN9A, GABRA6, CNTNAP5, PICALM, RARG, PPP2R5A, SLC6A2, HCK, HTR6, RBX1, ACBD5, CRBN, CHRNA2, APOB, HLA-DQA1, ELP2, STIP1, KIFAP3, MINDY2, MTHFD1L, CCR5, HIKESHI, MED6, MYO16, NCR2, ADORA2A, FERMT2, GRIN2C, SLC6A3, TBX2, PPARG, MEAF6, ADAMTS4, ACCS, CLU, FGR, MS4A4E, LMNB1, GRXCR2, KCTD21, ANKRD55, GABRA5, NYAP1, SERPINA1, HYDIN, PDE7B, CD2AP, CR1L, FBXL7, KNOP1, ADORA3, ESR1, KCTD2, ZNF532, DPP10, CHI3L1, MS4A4A, JUN, RSPH10B2, STAT4, APOC2, CYP8B1, ZNF652, PDCL3, GRIN2D, SPON1, ATP4A, LY86, FANK1, PRSS36, SV2A, KIT, FYN, CAPNS2, BSN, TRIM35, NFIC, ADORA1, HAND1, NCAM1, PRIM2, CNN2, RPS27, HTR3D, GABRE, PTGS2, GFAP, CST3, MAOA, TH, DEDD, PGR, GRIN1, LILRA4, SPI1, PDGFB, JCAD, ACTL9, YDJC, B4GALT3, FECH, CRY2, CTSC, USP35, BZW2, ABCC11, ALDH5A1, GSTA4, PAH, VPS35L, SCN1A, CDK5R1, PTPRJ, NECTIN2, SLC24A4, SCIMP, EPHX2, INSR, DNALI1, GJA1, LYN, HTR2A, KAT8, GRIA4, HFE, SLC39A13, DLG2, RRAS2, PRDX2, WWOX, ADORA2B, RASGRF1, FBXL19, KLC1, FOXO3, HTR3E, PSEN2, FGFR3, UBE2C, SNAP91, RABEP1, LMNA, PTGS1, DRD3, PLA2G7, BACE1, VSNL1, DRD4, TCF7L2, CCRL2, GPR6, PRRT1, UBE2L3, GSK3B, CNTNAP2, GABRB3, CAST, LRRTM1, ECHDC3, SLC5A2, ADRB1, SLC6A4, CYP27C1, TAS2R60, NRGN, CHRNA5, DRD2, SLC35C1, ADRA1B, EED, GABRB1, HSPA4, MMP8, SNAP25, TYROBP, GABRA4, SVIL, RSPO1, PDGFRA, CCR2, RARA, FRK, ZNF12, TAS2R41, PCBP2, CACNA1B, LAMP2, PLAC8L1, IMPA1, EPHA2, MDGA1, HTR3B, FRMD4A, SIGMAR1, OSBPL6, SCN3A, ADAMTS5, ADRA1D, KCNH3, GRIN3A, ANO3, STON2, GOLGA2, BDNF, GLS, ADAMTS1, ABL1, CHRNA7, RPS18, ARHGAP12, ACTG1, GRIN2B, GCNT4, C6orf163, BUB1, DTL, BCHE, NR3C1, TGM6, MID1IP1, YES1, HTR4, ALPK2, ZCWPW1, MAPT, GLIS3, DBN1, GABRA3, CAPN2, HS3ST1, HTR1A, TOMM40, ADRB2, SLC22A2, IL6R, CSF2RA, CREBBP, IFNAR2, RYR3, CHRNB2, TNF, RARB, POU4F3, RELB, GSK3A, KRABD1, GABRQ, RFX4, SH3RF2, CHRNA10, EGR2, CDC25C, ANKMY2, MAN2A1, ABCC2, ACCSL, HTR3C, ALKBH3, NDUFAF6, BIN1, HMGCR, ABCA1, SCN10A, MAPK1, APP, INPP5D, ADAM10, CRADD, SNIP1, HDAC3, TXN, ENO2, CLASRP, SMIM8, HLA-DRB1, GMNC, MMP7, SYT1, CHRM1, APH1B, GABRA1, SCARA3, EPHA1, BCKDK, CNR1, GABRD, HSPA1A, CASS4, MAPK8IP1, CFAP206, PPARA, MMP1, PSENEN, LMTK2, PJVK, GABRG3, EDAR, RXRA, ARHGAP45, ADRA2B, SRC, SUCLG2, PDE3A, GABRA2, NDUFS2, GABRB2, GRIN3B, SMIM24, GABRG2, DOCK2, CR1, MS4A3, HBEGF, TIMELESS, MRPL58, SAP30L, PPARD, FAAH, ZIC2, PSEN1, LIPC, LIPG, PRDX1, VDR, CACNA2D1, GRN, ABCA7, MMP3, MPZ, CHRNA6, FCER1G, PILRA, IQCK, P2RX7, MAPK14, NEU2, MIMS2, LCK, CR2, CSF3R, ALDH1A2, GABBR2, LTF, S100A11, AGTR1, HTR2C, SCARB1, LMAN1, SEMA3C, SCN8A, GRIA2, ESR2, APOC4, GABBR1, DSG2, CLMN, NR1H3, APOC1, ACE, TEKT1, VKORC1, HGF, CUL4A, ZC3H12A, ATP8B1, CHRNA4, MMP13, ACKR2, NEDD4L, SCN7A, HDAC1, TNRC6A, MAF, CYFIP2, CYB561, PDE5A, SORL1, PROSER2, SERPINE1, SLC10A2, TMEM259, ANKRD31, AQP4, ADRB3, HDAC2, CLNK, HTR3A, NCSTN, PRSS53, MT1M, SCN5A, TRPV1, MS4A6E, SCN2A, BCL3, RFX3, MADD, HRH3, HDAC6, CHRNA9, EPC1, SCN11A, PTPRG, AMPD1, CAPNS1, CAPN1, ADRA2A, CDC25A, KIF5B, GRIK3, APOE, NPAS2, RXRB, ADRA1A, CCDC83, TP53INP1, GABRG1, TUBB4A, CYSLTR1, ADRA2C, DOP1A, MS4A2, SNCA, ZNF292, MAOB, ENPP2, IFNAR1, DGCR6, APMAP, DDB1, CD33, OGG1, SCD, APH1A, TSPOAP1, MS4A6A, GLP1R, GNRHR, UNC5C, C11orf96, CDK17, SRSF3, ACHE, GRIA3, PRKRA, GRIN2A, SCN4A, LILRA5, CDC25B, GABRP, PDGFRB, TENT5A, HLA-DRB5, GAB2, NPTX2, BLK, RNASE11, AURKA, NARS1, BCAS3, RXRG

Column: Data_Sheet_2.xlsx-S_Table_3-Unnamed_2
Caption: 2 and 20 studies on whether the association with AD was substantive (refer to **Supplementary Table 1**)  Click here for additional data file
Genes (33): AP2A2, CD33, ADAM10, HLA-DRA, CD2AP, HLA-DQA1, DPYSL2, PSEN1, HLA-DRB1, HLA-DRB5, SLC24A4, ATXN1, ACE, HLA-DRB4, INPP5D, SQSTM1, CR1, DSG2, BIN1, PSEN2, ZNF3, HS3ST1, NDUFAF6, APOE, APP, NDUFS3, ABCA7, MEF2C, LGMN, PTK2B, HLA-DQB1, CLU, TREM2
